Paper: PMC9583893
Source: Rummagene, which extracts columns of genes from supplementary tables. Genes are given as human symbols even where the study used another organism, and not in the table's order.

Column: mmc4.docx-0-Antibody
Genes (7): PTGES, TBXAS1, MT-CO2, PTGIS, MT-CO1, SMN1, PTPRC
